Paper: PMC2647155
Source: Rummagene, which extracts columns of genes from supplementary tables. Genes are given as human symbols even where the study used another organism, and not in the table's order.

Column: CG-8-476.nxml--Gene_s
Caption: **2**  Papers Published in 2006–7 that Reported Positive Association Results for Intronic SNPsMLC1TGIFMAO-BOTX2TFAP2BNOS3SLC6A4DAT1GHRLPRKCGCOMTFKBP5CYP1A2VMAT1NRG1TRPM2TPH-1CRHR2TPHHTR3A and HTR3B
Genes (16): DRD4, GPR50, COMT, PIP4K2A, GAL, HTR1A, GLO1, CLOCK, BDNF, SYN3, RGS4, FZD3, DTNBP1, SLC6A4, GABBR1, MTHFR

Column: CG-8-476.nxml--Gene
Caption: **2**  Papers Published in 2006–7 that Reported Positive Association Results for Intronic SNPsMLC1TGIFMAO-BOTX2TFAP2BNOS3SLC6A4DAT1GHRLPRKCGCOMTFKBP5CYP1A2VMAT1NRG1TRPM2TPH-1CRHR2TPHHTR3A and HTR3B
Genes (16): CRHR2, SLC6A3, SLC6A4, GHRL, CYP1A2, FKBP5, MAOB, TRPM2, NOS3, SLC18A1, COMT, OTX2, PRKCG, MLC1, TFAP2B, NRG1
